Source: Rummagene, which extracts columns of genes from supplementary tables. Genes are given as human symbols even where the study used another organism, and not in the table's order.

Genes (8): NOS1 RDH14 ANK3 DOK5 TNKS SLC24A4 LINGO1 PSD3
Column: rmdopen-11-4.nxml-Table_3-Unnamed_6

Genes (31): ABCA4 SLC24A4 BDH1 SLC4A4 PRKCQ ANK3 TMEM106B TNKS RDH14 AGA PTH PCSK5 ZNF133 PDE3A SLC7A5 SSH1 ARL14EP TNC UBXN2A OR4K15 ZEB1 MEX3D DOK5 ERCC1 NOS1 LINGO1 HS3ST4 PSD3 SHROOM3 SORCS3 OPCML
Column: rmdopen-11-4-s001.docx-0-Nearest_genes

Genes (25): VPS26B RHOBTB1 TSPAN3 OPCML DNAJA4 HRK CIB2 RIN3 ACSBG1 FAM13C CCDC6 HMG20A SLC24A4 LINGO1 SLC16A9 SH2D7 TBC1D2B NOS1 ANK3 PSD3 CDK1 IDH3A PSTPIP1 PEAK1 TESC
Column: rmdopen-11-4-s001.docx-1-ENSG; rmdopen-11-4-s001.docx-1-Gene

Paper: PMC12506454
